Paper: PMC12420540
Gene lists read by software from the paper's tables and supplementary files (Rummagene). Names were converted to human gene symbols, whatever the organism studied; row order is not kept.

Column: 44154_2025_254_MOESM1_ESM.xlsx-supplementary_S5-Unnamed_16
Genes (306): AATF ABCA7 ABCB9 ABHD17A ACACA ACAP1 ACTN3 ADAM8 ADAMTS13 ADAT3 ADK ADM5 AFF4 AFG1L AGAP1 AGPAT5 AHCYL1 AIMP2 ALX3 ANAPC2 ANKRD61 ANO9 AP2B1 AREL1 ARFGAP2 ARHGAP45 ARL6IP4 ARMC1 ASGR2 ASPDH ATOH8 ATP8B3 B2M B3GALNT1 BAIAP2L1 BBS1 BCAR1 BCL2L12 BCL6B BRD10 BRI3 BTBD2 BTF3 CACFD1 CARD9 CCDC146 CCDC152 CCDC187 CCDC87 CCS CCT8 CCZ1 CD276 CD81 CDK20 CHN1 CIPC CMSS1 CMTM5 CNN2 COL16A1 COPS8 CRTAC1 CSF1 CSNK1G2 CSRNP3 CTSF DDB2 DDX27 DDX52 DEPDC1B DIP2C DNLZ DPP3 DUSP8 DYNLT2B ECEL1 EDDM3B EFS EIF2AK1 EIF5A ELF3 ELOVL7 ENTPD8 EPHA2 ERCC8 ESR1 EXD3 EXOG F11 FAM149A FBXW12 FGD6 FGF1 FGL2 FILIP1L FOXD1 FSD1L GDF9 GIMAP8 GNLY GPATCH2 GPBP1 GPR137C GPS2 GPSM1 GPX4 GRIN1 GSN HACD1 HECTD1 HELZ HFM1 HOXA10 HOXA11 HOXA13 HOXA3 HOXA4 HOXA5 HOXA6 HOXA7 HOXA9 HRAS HS3ST4 HS3ST5 HTR4 IFNAR1 IGF2 IL25 IL7 INS IRF2BPL IRF3 ITGA1 JOSD2 KCND3 KCTD11 KDM2B KLF16 KLKB1 LEAP2 LHX1 LINGO3 LMTK1 LOXL4 LRRC26 LRRC43 LRRC4B LRRC66 LSM14A LSM7 MAP1LC3A MAP3K7 MC5R MCM6 MDH1 MEIS1 MESD MGARP MGME1 MIMS1 MINDY3 MLXIP MOB2 MRPL11 MTFR1 MUC2 MUC5AC MYCBP2 MYL6 MYL6B NAA15 NDC1 NDUFA12 NDUFAF2 NDUFC1 NEURL4 NEUROG3 NOTCH1 NOXA1 NPAS4 NR2C1 NRARP NTRK2 NUP155 OGFOD2 ORAI1 OVOL2 P2RY2 PABPN1 PACSIN3 PAPOLB PCCA PCYT1A PEF1 PELI3 PEX12 PIGU PITPNM2 PLA2G4E PMS2 POLR2E PPP2CB PPP2R5C PRMT1 PRPSAP2 PTDSS2 PTPRE R3HCC1L RALGAPA1 RANBP17 RANBP6 RAPGEF6 RETREG1 REXO1 RNASE6 RNASEK RNF41 RNH1 RNMT RNPEP ROR1 RRAS RRM1 SACK1G SACS SBNO2 SCAF1 SCAMP4 SDR9C7 SELENOP SEPTIN9 SERPINA5 SFMBT1 SFMBT2 SGCB SGCG SH3BP4 SIGIRR SLC16A11 SLC22A17 SLC2A6 SLC35D1 SLC35D2 SLC44A1 SLC5A10 SLC5A12 SLC6A2 SMARCC2 SNAPC4 SNX5 SOX2 SPATA18 SPPL2B SPRED2 STAU1 STIM1 STK4 STOM STRIP1 SUPT4H1 SYK SYNE1 SYNE2 SYNRG TBCA TBX2 TECPR1 TERB2 TGFBI TIPRL TLNRD1 TM4SF19 TMEM132E TMEM17 TMEM210 TMEM95 TMPRSS9 TNK1 TRIM69 TRPM5 TSPAN32 TSPOAP1 TSSC4 TUBGCP2 TXNDC16 TXNL1 TYR UBE2E3 UBXN8 ULK4 USP40 UTF1 VAV2 WASF1 WDR37 WNT8B WSB1 YIPF1 ZDHHC24 ZMYM4 ZNF385D ZNF622 ZNF697 ZNF775 ZNFX1

Column: 44154_2025_254_MOESM1_ESM.xlsx-supplementary_S5-Unnamed_20
Genes (296): AATF ABCA7 ABCB9 ABHD17A ACACA ACAP1 ACTN3 ADAM8 ADAMTS13 ADAT3 ADK ADM5 AFF4 AFG1L AGAP1 AGPAT5 AHCYL1 AIMP2 ALX3 ANAPC2 ANKRD61 ANO9 AP2B1 AREL1 ARFGAP2 ARHGAP45 ARL6IP4 ARMC1 ASGR2 ASPDH ATOH8 ATP8B3 B2M B3GALNT1 BAIAP2L1 BBS1 BCAR1 BCL2L12 BCL6B BRD10 BRI3 BTBD2 BTF3 CACFD1 CARD9 CCDC146 CCDC152 CCDC187 CCDC87 CCS CCT8 CCZ1 CD276 CDK20 CHN1 CIPC CMSS1 CMTM5 CNN2 COL16A1 COPS8 CRTAC1 CSF1 CSNK1G2 CSRNP3 DDB2 DDX27 DDX52 DEPDC1B DIP2C DNLZ DPP3 DUSP8 DYNLT2B ECEL1 EDDM3B EFS EIF2AK1 EIF5A ELF3 ELOVL7 ENTPD8 EPHA2 ERCC8 ESR1 EXD3 EXOG F11 FAM149A FBXW12 FGD6 FGF1 FGL2 FILIP1L FOXD1 FSD1L GIMAP8 GNLY GPATCH2 GPBP1 GPR137C GPS2 GPSM1 GRIN1 GSN HACD1 HECTD1 HELZ HFM1 HOXA10 HOXA11 HOXA13 HOXA3 HOXA4 HOXA5 HOXA6 HOXA7 HOXA9 HRAS HS3ST4 HS3ST5 HTR4 IFNAR1 IL25 IL7 INS IRF2BPL IRF3 ITGA1 JOSD2 KCND3 KCTD11 KDM2B KLF16 KLKB1 LEAP2 LHX1 LINGO3 LMTK1 LOXL4 LRRC26 LRRC43 LRRC4B LRRC66 LSM14A LSM7 MAP1LC3A MAP3K7 MC5R MCM6 MDH1 MEIS1 MESD MGARP MGME1 MIMS1 MINDY3 MLXIP MOB2 MRPL11 MTFR1 MUC2 MUC5AC MYCBP2 MYL6 MYL6B NAA15 NDC1 NDUFA12 NDUFAF2 NDUFC1 NEURL4 NOTCH1 NOXA1 NPAS4 NR2C1 NRARP NTRK2 NUP155 OGFOD2 ORAI1 OVOL2 P2RY2 PABPN1 PACSIN3 PAPOLB PCCA PCYT1A PEF1 PELI3 PEX12 PIGU PITPNM2 PLA2G4E PMS2 POLR2E PPP2CB PPP2R5C PRMT1 PRPSAP2 PTDSS2 PTPRE R3HCC1L RALGAPA1 RANBP17 RANBP6 RAPGEF6 RETREG1 REXO1 RNASE6 RNASEK RNF41 RNH1 RNMT RNPEP ROR1 RRAS RRM1 SACK1G SACS SBNO2 SCAF1 SCAMP4 SDR9C7 SERPINA5 SFMBT1 SFMBT2 SGCB SGCG SH3BP4 SIGIRR SLC16A11 SLC22A17 SLC2A6 SLC35D1 SLC35D2 SLC44A1 SLC5A10 SLC5A12 SLC6A2 SMARCC2 SNAPC4 SNX5 SPATA18 SPPL2B SPRED2 STAU1 STIM1 STK4 STOM STRIP1 SUPT4H1 SYK SYNE1 SYNE2 SYNRG TBCA TBX2 TECPR1 TERB2 TGFBI TIPRL TLNRD1 TM4SF19 TMEM132E TMEM17 TMEM210 TMEM95 TMPRSS9 TNK1 TRIM69 TRPM5 TSPAN32 TSPOAP1 TSSC4 TUBGCP2 TXNDC16 TXNL1 UBE2E3 UBXN8 ULK4 USP40 UTF1 VAV2 WASF1 WDR37 WNT8B WSB1 YIPF1 ZDHHC24 ZMYM4 ZNF385D ZNF622 ZNF697 ZNF775 ZNFX1

Column: 44154_2025_254_MOESM1_ESM.xlsx-supplementary_S7-FST_PI_XPCLR_TGB_VS_ZSG_gene
Genes (161): AATF ACACA ACAP1 ACTN3 ADAMTS13 ADK AFF4 AFG1L AGPAT5 AHCYL1 AIMP2 ALX3 AP2B1 ARFGAP2 ARMC1 ASGR2 B2M B3GALNT1 BAIAP2L1 BBS1 BCAR1 BCL6B BRD10 CACFD1 CARD9 CCDC146 CCDC152 CCDC187 CD81 CHN1 CIPC CMSS1 CMTM5 COPS8 CRTAC1 CSF1 CSRNP3 CTSF DDX27 DDX52 DIP2C DNLZ DPP3 DUSP8 EDDM3B EFS ELOVL7 EPHA2 ERCC8 ESR1 F11 FAM149A FGD6 FGF1 FGL2 FILIP1L FOXD1 GNLY GPR137C GPSM1 HACD1 HECTD1 HELZ HFM1 HOXA10 HOXA5 HOXA6 HOXA7 HOXA9 HS3ST4 HS3ST5 HTR4 IGF2 IL25 IRF2BPL ITGA1 KCND3 KCTD11 KDM2B KLKB1 LHX1 LMTK1 LOXL4 LRRC43 LRRC66 LSM14A MAP3K7 MCM6 MEIS1 MESD MGARP MGME1 MRPL11 MTFR1 MUC2 MYCBP2 NAA15 NDC1 NDUFA12 NDUFAF2 NR2C1 NTRK2 P2RY2 PACSIN3 PAPOLB PCCA PELI3 PMS2 PPP2CB PPP2R5C PTPRE R3HCC1L RALGAPA1 RANBP17 RANBP6 RETREG1 RNASE6 RNPEP ROR1 SELENOP SERPINA5 SLC16A11 SLC2A6 SLC35D2 SLC44A1 SLC5A12 SNX5 SOX2 SPRED2 STK4 STOM STRIP1 SYK SYNE1 SYNE2 TBCA TECPR1 TERB2 TLNRD1 TMEM17 TMEM95 TNK1 TRIM69 TRPM5 TSPAN32 TSSC4 TXNDC16 TXNL1 TYR UBE2E3 UBXN8 ULK4 USP40 UTF1 WDR37 WNT8B ZDHHC24 ZMYM4 ZNF385D ZNF775 ZNFX1

Column: 44154_2025_254_MOESM1_ESM.xlsx-supplementary_S12-FST_PI_XPCLR_WMGTBG_VS_JTY_gene
Genes (223): AAMP ABHD4 ACAN ADAM18 ADD1 ARHGAP20 ARHGEF4 ARID1B ARMC10 ARPC2 ATP11B ATXN7 B3GNT4 B9D1 BANK1 BAP1 BCAN BMS1 BPI BRSK2 CACHD1 CACNA2D2 CALN1 CCNG1 CCR3 CD7 CDC25C CDH16 CENPE CEP192 CERKL CES2 CES3 CES4A CHD7 CIAO2B CNOT6L COG5 COL21A1 COMMD4 COQ8B CPQ CSNK1D CTNNA1 CXCR1 CXCR2 DCUN1D1 DDX28 DEF6 DENND1A DENND6B DIABLO DNAH1 DNAJB1 DNM3 DPEP2 DPEP3 DPT DSG3 DUS2 DUSP22 EBAG9 EDN1 EPN2 ESR1 ESRP2 EVL EXOC2 FAM20C FAM53C FOLR1 FOLR2 GFRA2 GIPC1 GLIS3 GMPR GPBAR1 HACE1 HDAC9 HEATR5A HGSNAT HINT3 HSD11B1 ICE1 IDO1 IFNLR1 IFRD2 IFT46 IL22RA1 IL23R INTS10 IRF4 JMJD1C KANSL1 KAT2B KDM3B KIAA0825 KITLG KLHL6 KMO KMT2A KREMEN1 KRT77 LRRC43 LRRTM2 LSMEM2 MAGI3 MAN2C1 MAP3K7 MED12L METTL18 MFAP4 MGA MGMT MIB1 MITF MKRN2 MLXIP MPPED2 MRPL1 MUSK MYPN NAPEPLD NCALD NCAPD3 NEB NEIL1 NES NFATC3 NFATC4 NHLH2 NOL4L NPRL2 NRBF2 NUMBL NUP93 OPN3 P2RY12 PAX1 PDE7B PDSS2 PHF7 PLA2G15 PLAAT5 PLD5 PNKD PPP6R2 PRM2 PRM3 PRMT7 PSTK PTGER1 PTK2 PTPN2 RAD21 RAF1 RASSF1 RBM25 RIF1 RILPL2 RNF112 RRAD RRAGA RRM1 SAMD7 SCFD2 SEC62 SEH1L SEMA3B SGO1 SH3BP2 SHISA6 SIL1 SLC12A4 SLC16A3 SLC43A1 SLC7A6 SLC7A6OS SMPD3 SMTNL1 SNRNP35 SOCS1 SPAG17 SPINK13 SPNS2 SPNS3 SPTLC1 SRD5A2 STK31 STMN4 SULF1 SUPT3H SYN3 SYT9 TANGO6 TCERG1 TCF7L1 TECR TIMM10 TMBIM1 TMCO1 TMEM115 TMEM25 TNP2 TRIM35 TRIQK TRMT11 TTC36 TTC9 TUSC2 TYW5 UBAP1 UBE2L6 UVRAG VAPA WDR7 WNK1 ZFHX4 ZMYND10 ZNF318 ZNF76 ZNF804A ZNF827

Column: 44154_2025_254_MOESM1_ESM.xlsx-supplementary_S15-LFMM_gene
Genes (334): ABCA5 ABCB10 ABCD2 ABHD17C ACVR1B ACVR2B ACVRL1 ADAMTS16 ADGRV1 ADIRF ADM5 ADRA1A AK6 AKT3 ALOX12 ALX3 ANKRD22 ANKRD33 ANKRD52 ANTKMT AP3B1 APPBP2 AQP8 ARHGAP26 ARHGAP32 ARIH2 ASB1 ASRGL1 ATF1 ATOH7 ATP10A ATP1A1 ATP1B1 B3GALT2 B3GNT3 B4GALNT3 BBS1 BBX BCL2L12 BMPER BNC2 BTAF1 CAPRIN1 CARM1 CCAR1 CCBE1 CCDC125 CCDC6 CCDC78 CCDC85B CCT8 CD44 CDC73 CDK14 CDK19 CDK5RAP3 CDKAL1 CEMIP CFL1 CHD7 CHST9 CHTF18 CIAO3 CLDN10 CLDN23 CLP1 CNTN1 COL27A1 COPZ2 COQ10A CPAMD8 CPD CPEB3 CPN2 CPT1C CS CTSW CUEDC1 DCAF4 DGKB DIP2B DIRAS2 DKK2 DLGAP4 DNAAF11 DNAJC13 DNM2 DPP3 DPP6 DRAP1 DSG2 DSG3 DZIP1 EFEMP2 ETAA1 EXOG F13A1 FABP7 FAM133B FAM219A FAM25A FANCM FCHO1 FEM1C FGF5 FGGY FIBP FIGNL2 FKBP3 FOSL1 FUBP3 GCLC GDPD5 GLRX2 GLUD1 GNG13 GOSR1 GPATCH11 GPATCH2 GPR171 GPR179 GPRC5C GRIK2 GRIP1 HAGHL HEATR5B HIVEP1 HSD17B2 HTR4 IDO2 IFT54 IMPG2 INSL3 IRF3 JAK2 JAK3 KCNAB1 KIAA0825 KIAA1549L KIF16B KIF24 KLHL35 LAIR1 LAMA2 LCLAT1 LCMT1 LDAH LIPE LMNB1 LMNTD1 LOXL1 LRRC15 LRRK2 LRRTM3 MAP2K6 MAP3K7CL MARVELD2 MCM10 MCOLN2 MCOLN3 MED12L MED19 MED30 MGST2 MITF MKRN1 MMD MRLN MRPL11 MRPL45 MRPS23 MSLN MTARC1 MTARC2 MUS81 MYORG MYPN MYSM1 NABP2 NAT10 NAV3 NCAM2 NEURL1B NFE2L1 NGLY1 NIM1K NINJ2 NLRP14 NME7 NPAS4 NPEPPS NPY NR3C1 NSF NTM NTRK2 NUDT2 OPTN OSMR OXSM P2RY14 PACRG PDE11A PDE7A PDE8B PDGFC PELI3 PEX1 PHYH PIK3CG PJA2 PKIB PLAGL2 PNPO POFUT1 POLI POLR1A PPA2 PPCS PRICKLE2 PRKAR2A PRKCQ PRMT1 PRPF39 PRR12 PRR15L PSAP PTPN14 PWWP2A QRSL1 RAB19 RAB2A RAD17 RASSF3 RASSF9 RBM48 RBMXL2 RICTOR RIMKLA RNASEH2B RNF150 RNF212B RNF41 RORA RPS3 RPUSD1 RRAS RTN4IP1 RXRG SCAF1 SDR42E1 SDR42E2 SERPING1 SEZ6L SH3D19 SHLD2 SLC25A20 SLC25A46 SLC37A3 SLC39A5 SLC7A8 SLITRK5 SMARCA4 SMARCC2 SMPDL3A SNCG SNX32 SORBS1 SPATS2L SPDL1 SRGAP1 SRSF1 ST8SIA2 STAMBPL1 STARD6 STK39 STOX1 STRA8 STRIP1 SYNPR SYT14 TACC1 TACSTD2 TAF5L TAF9 TBK1 TENT4A TET1 TFB1M THRB TIAM1 TIAM2 TM9SF4 TMED1 TMEM130 TMEM132D TMEM140 TMPRSS12 TMX2 TNR TNS3 TOGARAM1 TOX TP53BP1 TPRG1 TRPC6 TRPC7 TRRAP TSKS TSPAN5 TTC1 TTC28 TUBGCP4 UBL4B UBR2 UCMA URB2 USP16 VEZF1 VOPP1 VWA3A WDR91 XPOT YIPF2 YPEL4 ZBBX ZBTB35 ZDHHC5 ZFYVE1 ZIC4 ZKSCAN2 ZMYND12 ZNF366 ZSWIM6
